Gene lists read by software from the paper's tables and supplementary files (Rummagene). Names were converted to human gene symbols, whatever the organism studied; row order is not kept.

Genes (17): ATR, BARD1, DCLRE1C, FANCD2, FGFR1, FLT4, NFKBIZ, PRSS1, RAC1, RAD52, SLC34A2, SMARCA4, SUFU, TDG, TSC1, TSC2, USP8
Column: NIHMS977514-supplement-Sup_Table_18.xlsx-Results-Target_region_name; NIHMS977514-supplement-Sup_Table_18.xlsx-Target_summary-Target_region
Caption: of structural variants for MCF7 and A549 are provided as Supplementary Tables 6 and **18**

Genes (42): ARID1B, ATR, BARD1, BRIP1, CRKL, CRTC1, DDB1, ERBB3, ESR1, EWSR1, FGFR1, FOXA1, FUS, GEN1, HMBS, IDH1, KEAP1, KIF1B, MBD4, MYD88, NBN, NFKBIA, NFKBIZ, NOTCH1, PHOX2B, PPM1D, PRSS1, RAD21, RAD51C, RARA, RIF1, RPA1, SF3B1, SMARCE1, SUFU, TDG, TRAF3, TRAF7, TRIM37, TSHR, USP8, ZNF217
Column: NIHMS977514-supplement-Sup_Table_6.xlsx-Results-Target_region_name; NIHMS977514-supplement-Sup_Table_6.xlsx-Target_summary-Target_region
Caption: present in a subset of strains (Fig. 1d–e, Extended Data Fig. 3d–j, Supplementary Tables 5–**6**)

Genes (9): AURKA, BRD4, CTNNB1, GLI2, MYC, MYD88, NFKBIZ, SDHB, TDG
Column: NIHMS977514-supplement-Sup_Table_6.xlsx-Filtered_out-target_name
Caption: present in a subset of strains (Fig. 1d–e, Extended Data Fig. 3d–j, Supplementary Tables 5–**6**)

Genes (28): BRIP1, CCDC170, CRKL, CRTC1, DDB1, EIF3H, ERBB3, ESR1, FOXA1, HMBS, ITSN2, JUP, KIF1B, MBD4, NBN, NFKBIA, OSGIN2, PLXND1, RAD21, RARA, RPA1, SMYD4, STAT2, TDG, TRAF7, TRIM37, UBE4B, ZNF217
Column: NIHMS977514-supplement-Sup_Table_6.xlsx-circos_annos_all-ESR1
Caption: present in a subset of strains (Fig. 1d–e, Extended Data Fig. 3d–j, Supplementary Tables 5–**6**)

Genes (440): ABCB11, ABL1, ABRAXAS1, ACVR1, AKT1, AKT2, AKT3, ALK, APC, AR, ARAF, ARHGAP35, ARHGEF12, ARID1A, ARID1B, ARID2, ASXL1, ATM, ATR, ATRX, AURKA, AURKB, AXIN2, AXL, B2M, BABAM1, BABAM2, BAP1, BARD1, BCL11B, BCL2, BCL2L1, BCL2L12, BCL6, BCOR, BCORL1, BLM, BMPR1A, BRAF, BRCA1, BRCA2, BRCC3, BRD3, BRD4, BRIP1, BUB1B, CALR, CARD11, CASP8, CBFA2T3, CBFB, CBL, CBLB, CCND1, CCND2, CCND3, CCNE1, CD274, CD79B, CDC73, CDH1, CDH4, CDK12, CDK4, CDK6, CDK8, CDKN1A, CDKN1B, CDKN1C, CDKN2A, CDKN2B, CDKN2C, CEBPA, CHEK1, CHEK2, CIC, CIITA, COL7A1, CREBBP, CRKL, CRLF2, CRTC1, CSF3R, CTCF, CTLA4, CTNNA1, CTNNB1, CUX1, CXCR4, CYLD, DAXX, DCLRE1C, DDB1, DDB2, DDR2, DICER1, DIS3, DIS3L2, DKC1, DMC1, DNMT3A, DOCK8, EGFR, EGLN1, ELANE, ELOC, EME1, ENG, EP300, EPCAM, ERBB2, ERBB3, ERBB4, ERCC1, ERCC2, ERCC3, ERCC4, ERCC5, ERCC6, ERG, ESR1, ETV1, ETV4, ETV5, ETV6, EWSR1, EXO1, EXT1, EXT2, EZH2, FAH, FAN1, FANCA, FANCB, FANCC, FANCD2, FANCE, FANCF, FANCG, FANCI, FANCL, FANCM, FAS, FAT1, FBXW7, FGFR1, FGFR2, FGFR3, FGFR4, FH, FLCN, FLT1, FLT3, FLT4, FOXA1, FOXL2, FUS, GALNT12, GATA2, GATA3, GATA4, GATA6, GBA1, GEN1, GLI1, GLI2, GNA11, GNAQ, GNAS, GPC3, GREM1, H3-3A, H3-3B, H3C2, H3C3, HABP2, HELQ, HFE, HMBS, HNF1A, HOXB13, HRAS, ID3, ID4, IDH1, IDH2, IGF1R, IGF2, IKZF1, IL7R, ITK, JAK1, JAK2, JAK3, JAZF1, KAT6A, KAT6B, KCNQ1, KDM5A, KDM5C, KDM6A, KDR, KEAP1, KIF1B, KIT, KLF2, KLF4, KLLN, KMT2A, KMT2D, KRAS, LIG4, LMO1, LMO2, MAF, MAFB, MAP2K1, MAP2K2, MAP2K4, MAP3K1, MAPK1, MAX, MBD4, MCL1, MCM8, MDM2, MDM4, MECOM, MED12, MEF2B, MEN1, MET, MGA, MITF, MLH1, MLH3, MPL, MRE11, MSH2, MSH6, MTA1, MTAP, MTOR, MUS81, MUTYH, MYB, MYBL1, MYC, MYCL, MYCN, MYD88, NBN, NECTIN4, NEIL1, NEIL2, NEIL3, NF1, NF2, NFE2L2, NFKBIA, NFKBIE, NFKBIZ, NKX2-1, NKX3-1, NOTCH1, NOTCH2, NOTCH3, NPM1, NR0B1, NRAS, NRG1, NSD1, NSD2, NSD3, NT5C2, NTHL1, NTRK1, NTRK2, NTRK3, OGG1, PALB2, PAX5, PAXIP1, PBRM1, PDCD1LG2, PDGFRA, PDGFRB, PHF6, PHOX2B, PIK3C2B, PIK3CA, PIK3R1, PIM1, PML, PMS1, PMS2, PNKP, POLB, POLD1, POLE, POLH, POLQ, POT1, PPARG, PPM1D, PPP2R1A, PRDM1, PRF1, PRKAR1A, PRKCI, PRKDC, PRKN, PRSS1, PTCH1, PTEN, PTK2B, PTPN11, PTPN14, QKI, RAC1, RAD21, RAD50, RAD51, RAD51C, RAD51D, RAD52, RAD54B, RAF1, RARA, RASA1, RB1, RBBP8, RBM10, RECQL4, REL, RELA, RET, RHBDF2, RHEB, RHOA, RHOH, RHOT1, RICTOR, RIF1, RINT1, RIT1, RNF43, RNF8, ROS1, RPA1, RPTOR, RSPO2, RSPO3, RUNX1, RUNX1T1, SBDS, SDHA, SDHAF2, SDHB, SDHC, SDHD, SERPINA1, SETBP1, SETD2, SF3B1, SH2B3, SH2D1A, SLC25A13, SLC34A2, SLX1A, SLX1B, SLX4, SMAD2, SMAD4, SMARCA4, SMARCB1, SMARCE1, SMC3, SMO, SOCS1, SOS1, SOX2, SOX9, SPOP, SRSF2, SRY, SS18, STAG2, STAT3, STAT6, STK11, SUFU, SUZ12, TAL1, TAL2, TCF3, TCF7L2, TDG, TENT5C, TERT, TET1, TET2, TFE3, TLX3, TMEM127, TMPRSS2, TNFAIP3, TOPBP1, TP53, TP53BP1, TRAF3, TRAF7, TRIM37, TSC1, TSC2, TSHR, U2AF1, UBE2T, UIMC1, UROD, USP28, USP8, VEGFA, VHL, WAS, WRN, WT1, XPA, XPC, XPO1, XRCC1, XRCC2, XRCC3, XRCC4, XRCC5, XRCC6, YAP1, ZNF217, ZNRF3, ZRSR2
Column: NIHMS977514-supplement-Sup_Table_2.xlsx-Sheet1-POPv3_CNV_SNV_gene_symbol
Caption: breast cancer cell line MCF7 (ref 12–14; Methods, Extended Data Fig. 1g–n, 2a–b and **Supplementary Table 2**)

Genes (58): ABL1, ALK, BCL6, BRAF, CBFB, CIC, CIITA, CRTC1, CRTC3, EGFR, ERG, ESR1, ETV4, ETV5, ETV6, EWSR1, FGFR1, FGFR2, FGFR3, FIP1L1, FUS, JAK2, KMT2A, MET, MYB, MYBL1, NAB2, NCOA2, NPM1, NR4A3, NRG1, NTRK1, NTRK2, NTRK3, NUP214, NUTM1, PDGFB, PDGFRA, PDGFRB, PHF1, PML, PPARG, RAF1, RARA, RELA, RET, ROS1, RSPO2, RSPO3, RUNX1, SLC34A2, SS18, SUZ12, TMPRSS2, TP53, WWTR1, YAP1, YWHAE
Column: NIHMS977514-supplement-Sup_Table_2.xlsx-Sheet1-StructuraL_Variant_Targeted_Gene
Caption: breast cancer cell line MCF7 (ref 12–14; Methods, Extended Data Fig. 1g–n, 2a–b and **Supplementary Table 2**)

Genes (411): ABCB11, ABL1, ABRAXAS1, ACVR1, AKT1, AKT2, AKT3, ALK, APC, ARHGAP35, ARHGEF12, ARID1A, ARID1B, ARID2, ASXL1, ATM, ATR, AURKA, AURKB, AXIN2, AXL, B2M, BABAM2, BAP1, BARD1, BCL11B, BCL2, BCL2L1, BCL2L12, BCL6, BIRC3, BLM, BMPR1A, BRAF, BRCA1, BRCA2, BRD3, BRD4, BRIP1, BUB1B, CALR, CARD11, CASP8, CBFA2T3, CBFB, CBL, CBLB, CCND1, CCND2, CCND3, CCNE1, CD274, CD79B, CDC73, CDH1, CDH4, CDK12, CDK4, CDK6, CDK8, CDKN1A, CDKN1B, CDKN1C, CDKN2A, CDKN2C, CEBPA, CHEK1, CHEK2, CIC, CIITA, COL7A1, CREBBP, CRKL, CRTC1, CRTC3, CSF3R, CTCF, CTLA4, CTNNA1, CTNNB1, CUX1, CXCR4, CYLD, DAXX, DCLRE1C, DDB1, DDB2, DDR2, DICER1, DIS3, DIS3L2, DMC1, DNMT3A, DOCK8, EGFR, EGLN1, ELANE, ELOC, ENG, EP300, EPCAM, ERBB2, ERBB3, ERBB4, ERCC1, ERCC2, ERCC3, ERCC4, ERCC5, ERCC6, ERG, ESR1, ETV1, ETV4, ETV5, ETV6, EWSR1, EXO1, EXT1, EXT2, EZH2, FAAP100, FAAP20, FAAP24, FAH, FAN1, FANCA, FANCC, FANCD2, FANCE, FANCF, FANCG, FANCI, FANCL, FANCM, FAS, FAT1, FBXW7, FGFR1, FGFR2, FGFR3, FGFR4, FH, FIP1L1, FLCN, FLT1, FLT3, FLT4, FOXA1, FOXL2, FOXO1, FUS, GALNT12, GATA2, GATA3, GATA4, GATA6, GBA1, GLI1, GLI2, GNA11, GNAQ, GNAS, GREM1, HABP2, HELQ, HFE, HMBS, HNF1A, HOXB13, HRAS, ID3, ID4, IDH1, IDH2, IGF1R, IKZF1, IL7R, ITK, JAK1, JAK2, JAK3, JAZF1, KAT6A, KAT6B, KCNQ1, KDM5A, KDR, KEAP1, KIF1B, KIT, KLF2, KLF4, KLLN, KMT2A, KMT2D, KRAS, LIG4, LMO1, LMO2, MAF, MAFB, MAP2K1, MAP2K2, MAP2K4, MAP3K1, MAPK1, MAX, MBD4, MCL1, MCM8, MDM2, MDM4, MECOM, MEN1, MET, MGA, MITF, MLH1, MLH3, MPL, MRE11, MSH2, MSH6, MTA1, MTAP, MTOR, MUS81, MUTYH, MYB, MYBL1, MYC, MYCL, MYCN, MYD88, NAB2, NBN, NCOA2, NECTIN4, NEIL2, NEIL3, NF2, NFE2L2, NFKBIA, NFKBIE, NFKBIZ, NKX2-1, NKX3-1, NOTCH1, NOTCH2, NOTCH3, NPM1, NR4A3, NRAS, NRG1, NSD1, NSD2, NSD3, NT5C2, NTHL1, NTRK1, NTRK2, NTRK3, NUP214, NUTM1, OGG1, PALB2, PAX5, PAXIP1, PBRM1, PDCD1LG2, PDGFB, PDGFRB, PHF1, PHOX2B, PIK3C2B, PIK3CA, PIK3R1, PIM1, PML, PMS1, PMS2, PNKP, POLB, POLD1, POLE, POLH, POLQ, POT1, PPARG, PPM1D, PPP2R1A, PRDM1, PRF1, PRKAR1A, PRKCI, PRKDC, PRKN, PTCH1, PTEN, PTK2B, PTPN11, PTPN14, QKI, RAC1, RAD21, RAD50, RAD51, RAD51C, RAD51D, RAD52, RAD54B, RAF1, RARA, RASA1, RB1, RBBP8, RECQL4, REL, RELA, RET, RHBDF2, RHEB, RHOA, RHOH, RHOT1, RICTOR, RINT1, RIT1, RNF8, ROS1, RPA1, RPTOR, RUNX1T1, SBDS, SDHA, SDHAF2, SDHB, SDHC, SDHD, SERPINA1, SETBP1, SETD2, SF3B1, SH2B3, SLC25A13, SLC34A2, SLX4, SMAD2, SMAD4, SMARCA4, SMARCB1, SMARCE1, SMC3, SMO, SOS1, SPOP, SRP19, SS18, STAT3, STAT6, STK11, SUFU, SUZ12, TAL1, TAL2, TCF3, TCF7L2, TDG, TENT5C, TERT, TET1, TET2, TEX12, TLX3, TMEM127, TMPRSS2, TNFAIP3, TOPBP1, TP53, TP53BP1, TRAF3, TRAF7, TRIM37, TSC1, TSC2, TSHR, U2AF1, UBE2T, UIMC1, UROD, USP28, USP8, VEGFA, VHL, WRN, WT1, WWTR1, XPA, XPC, XPO1, XRCC1, XRCC2, XRCC3, XRCC4, XRCC5, XRCC6, YAP1, YWHAE, ZNF217, ZNRF3
Column: NIHMS977514-supplement-Sup_Table_16.xlsx-Gene_Level_CNV_Calls-Gene; NIHMS977514-supplement-Sup_Table_16.xlsx-Gene_Level_CNV_Summary-Gene; NIHMS977514-supplement-Sup_Table_4.xlsx-Gene_Level_CNV_Calls-Gene; NIHMS977514-supplement-Sup_Table_4.xlsx-Gene_Level_CNV_Summary-Gene
Caption: commonly used lung cancer cell line A549 (ref. 23) (Extended Data Fig. 2c–d and **Supplementary Tables 16**)

Genes (219): ABCB11, ABL1, AKT2, AKT3, ALK, APC, ARID1A, ARID1B, ARID2, ATRX, AXL, BABAM1, BARD1, BCL11B, BCL2, BCL6, BCOR, BIRC3, BRAF, BRD4, CASP8, CBFB, CBLB, CCND1, CCND3, CCNE1, CD79B, CDC73, CDK12, CEBPA, CIITA, CREBBP, CRTC3, CUX1, CYLD, DCLRE1C, DDB1, DDR2, DICER1, DIS3, DOCK8, EGFR, EME1, ENG, EP300, ERBB2, ERBB4, ERCC2, ERCC4, ERCC6, ESR1, ETV4, ETV5, ETV6, EWSR1, EXT1, EZH2, FAAP100, FANCA, FANCC, FANCD2, FANCD2OS, FANCG, FANCI, FANCL, FANCM, FAT1, FGFR1, FGFR2, FIP1L1, FLT1, FLT3, FLT4, FOXL2, FOXO1, FUS, GATA3, GLI1, GNA11, GNAQ, GNAS, HELQ, HFE, IDH2, IGF1R, IKZF1, JAK2, JAZF1, KAT6A, KAT6B, KDM5A, KDM5C, KDM6A, KDR, KEAP1, KIF1B, KMT2A, KMT2D, KRAS, KRT222, LMO2, MAF, MAP2K2, MAP2K4, MAX, MBD4, MED12, MEF2B, MEN1, MITF, MLH1, MRE11, MSH2, MTA1, MTCP1, MTOR, MUS81, MYB, MYBL1, NBN, NCOA2, NEIL3, NF1, NF2, NFE2L2, NKX2-1, NOTCH1, NOTCH2, NOTCH3, NPM1, NR4A3, NRG1, NSD1, NSD2, NSD3, NT5C2, NTRK2, NTRK3, PALB2, PAX5, PAXIP1, PBRM1, PDGFB, PDGFRA, PDGFRB, PHOX2B, PIK3C2B, PIK3CA, PML, PMS2, POLD1, POLQ, PPARG, PRKCI, PRSS1, PTEN, PTK2B, PTPN14, QKI, RAD21, RAF1, RARA, RASA1, RB1, RBM10, REL, RELA, RET, RHOA, RHOT1, RNF43, ROS1, RSPO3, RUNX1, RUNX1T1, SDHA, SDHB, SDHC, SDHD, SERPINA1, SETBP1, SETD2, SF3B1, SLC25A13, SLC34A2, SMAD2, SMAD4, SMARCA4, SMARCB1, SMARCE1, SMC3, SMO, SOX9, SPOP, SS18, STAG2, SUFU, SULT1A3, SUZ12, TCF7L2, TDG, TERT, TET1, TMPRSS2, TP53, TP53BP1, TRIM37, TSC1, U2AF1, UBE2T, USP28, USP8, WRN, WWTR1, XPO1, XRCC4, YAP1, YWHAE, ZNF217
Column: NIHMS977514-supplement-Sup_Table_5.xlsx-SNV_Indel_Phased-Canonical_Hugo_Symbol
Caption: remaining were present in a subset of strains (Fig. 1d–e, Extended Data Fig. 3d–j, **Supplementary Tables 5**)

Genes (239): ABCB11, ABL1, AKT2, AKT3, ALK, APC, AR, ARID1A, ARID1B, ARID2, ATM, ATRX, AURKA, AXL, BABAM1, BABAM2, BARD1, BCL11B, BCL2, BCL6, BCOR, BIRC3, BRAF, BRCA2, BRCC3, BRD4, BRIP1, CASP8, CBFB, CBLB, CCND1, CCND3, CCNE1, CD79B, CDC73, CDK12, CEBPA, CIC, CIITA, CREBBP, CRTC1, CRTC3, CUX1, CYLD, DCLRE1C, DDB1, DDR2, DICER1, DIS3, DIS3L2, DOCK8, EGFR, EGLN1, EME1, ENG, EP300, ERBB2, ERBB4, ERCC2, ERCC4, ERCC6, ERG, ESR1, ETV4, ETV5, ETV6, EWSR1, EXT1, EZH2, FAAP100, FANCA, FANCC, FANCD2, FANCG, FANCI, FANCL, FANCM, FAT1, FGFR1, FGFR2, FIP1L1, FLT1, FLT3, FLT4, FOXL2, FOXO1, FUS, GATA3, GLI1, GLI2, GNA11, GNAQ, GNAS, HELQ, HFE, IDH2, IGF1R, IKZF1, JAK2, JAZF1, KAT6A, KAT6B, KDM5A, KDM5C, KDM6A, KDR, KEAP1, KIF1B, KMT2A, KMT2D, KRAS, LMO2, MAF, MAP2K2, MAP2K4, MAX, MBD4, MDM2, MECOM, MED12, MEF2B, MEN1, MET, MGA, MITF, MLH1, MRE11, MSH2, MTA1, MTOR, MUS81, MYB, MYBL1, MYD88, NBN, NCOA2, NEIL3, NF1, NF2, NFE2L2, NKX2-1, NOTCH1, NOTCH2, NOTCH3, NPM1, NR4A3, NRG1, NSD1, NSD2, NSD3, NT5C2, NTRK2, NTRK3, PALB2, PAX5, PAXIP1, PBRM1, PDGFB, PDGFRA, PDGFRB, PHOX2B, PIK3C2B, PIK3CA, PML, PMS2, POLD1, POLQ, PPARG, PRKCI, PRKDC, PRSS1, PTEN, PTK2B, PTPN14, QKI, RAD21, RAF1, RARA, RASA1, RB1, RBM10, REL, RELA, RET, RHOA, RHOT1, RICTOR, RIF1, RNF43, ROS1, RSPO3, RUNX1, RUNX1T1, SDHA, SDHB, SDHC, SDHD, SERPINA1, SETBP1, SETD2, SF3B1, SLC25A13, SLC34A2, SMAD2, SMAD4, SMARCA4, SMARCB1, SMARCE1, SMC3, SMO, SOX9, SPOP, SS18, STAG2, SUFU, SULT1A3, SUZ12, TCF7L2, TDG, TERT, TET1, TMPRSS2, TP53, TP53BP1, TRIM37, TSC1, U2AF1, UBE2T, USP28, USP8, WRN, WT1, WWTR1, XPO1, XRCC1, XRCC4, YAP1, YWHAE, ZNF217
Column: NIHMS977514-supplement-Sup_Table_5.xlsx-SNV_Indel_Phased-BestEffect_Hugo_Symbol
Caption: remaining were present in a subset of strains (Fig. 1d–e, Extended Data Fig. 3d–j, **Supplementary Tables 5**)

Genes (100): ACKR3, AGR2, AKAP12, AKR1C2, AKR1C3, ALDH1A3, ANKRD10, AQP3, ASNS, ATP1B1, AZGP1, BACE2, BCL2, C7, CA2, CEACAM6, CEMIP2, CHAC1, CSTA, CXCL8, CYBA, CYP1B1, DDIT4, DLK1, DNAJC12, DUSP4, DYNLT3, EGR1, EVL, FHL2, FN1, FOS, GJA1, GNAI1, GPER1, GPRC5A, HERC6, HOXA10, HOXC6, IFI27, IFI44, IFI44L, IFI6, IFIT1, IFITM1, IGF2BP2, IGFBP5, ISG15, ITGB5, JMJD6, KRT19, KRT7, LOXL1, MAFB, MAPK13, MARCKS, MUC1, MUC5B, MX1, MYLK, NIBAN1, NR3C1, NUPR1, PAPSS2, PHGDH, PLAT, PRSS23, PSAT1, PSMB8, PYGL, RAB31, RAP1GAP, RPS4Y1, S100A2, S100A8, S100P, SCUBE2, SELENOP, SERPINA1, SGK1, SH3BGRL, SKIC8, SLPI, SOX2, SPDEF, ST6GALNAC2, TACSTD2, TCN1, TENT5A, TGFB3, TIAM1, TLR4, TMT1A, TNNT1, TSC22D3, TSPAN8, UGDH, VAT1, WFDC2, ZNF395
Column: NIHMS977514-supplement-Sup_Table_13.xlsx-SD_BING_100-Gene_Symbol
Caption: the differentially expressed genes converged on important biological pathways (Extended Data Fig. 6b–d and **Supplementary Table 13**)

Genes (349): ABCB11, ABL1, ABRAXAS1, AKT1, AKT2, AKT3, ALK, APC, ARAF, ARHGAP35, ARHGEF12, ARID1A, ARID1B, ARID2, ASXL1, ATR, ATRX, AXL, B2M, BABAM1, BARD1, BCL11B, BCL2, BCL2L12, BCL6, BCOR, BCORL1, BLM, BMPR1A, BRAF, BRCA1, BRD3, BRD4, BUB1B, C11orf65, CALR, CARD11, CASP8, CBFA2T3, CBFB, CBL, CCND1, CCND2, CDC73, CDH1, CDH4, CDK12, CDK4, CDK8, CDKN1A, CDKN2A, CEBPA, CFL1, CHEK1, CHEK2, CIC, CIITA, COL7A1, CREBBP, CRLF2, CRTC3, CSF3R, CTCF, CTNNA1, CTNNB1, CUX1, CYLD, DCLRE1C, DDB1, DDR2, DICER1, DIS3, DKC1, DMC1, DNMT3A, DOCK8, EGFR, ELANE, ELOC, EME1, ENG, EP300, EPCAM, ERBB2, ERBB3, ERBB4, ERCC1, ERCC2, ERCC3, ERCC4, ERCC5, ERCC6, ESR1, ETV1, ETV4, ETV5, ETV6, EWSR1, EXO1, EXT1, EXT2, EZH2, FAAP100, FAAP24, FAN1, FANCA, FANCB, FANCD2, FANCE, FANCF, FANCG, FANCI, FANCL, FANCM, FAT1, FGFR1, FGFR2, FGFR3, FGFR4, FIP1L1, FLCN, FLT1, FLT3, FLT4, FOXL2, FOXO1, FUS, GALNT12, GATA3, GATA6, GBA1, GEN1, GLI1, GNA11, GPC3, GREM1, H3-3A, HABP2, HELQ, HMBS, IDH1, IDH2, IGF1R, IGF2, IKZF1, ITK, JAK1, JAK2, JAK3, KAT6A, KAT6B, KCNQ1, KDM5A, KDM5C, KDM6A, KDR, KEAP1, KIF1B, KIT, KMT2A, KMT2D, KRAS, KRT222, LIG4, LMO1, LMO2, MAF, MAP3K1, MAPK1, MAX, MBD4, MCM8, MDM4, MED12, MEF2B, MEN1, MITF, MLH1, MLH3, MPL, MRE11, MSH2, MSH6, MTA1, MTCP1, MTOR, MUS81, MUTYH, MYB, MYBL1, MYCN, NBN, NCOA2, NEIL1, NEIL3, NF1, NF2, NFE2L2, NFKBIA, NFKBIE, NKX2-1, NKX3-1, NOTCH1, NOTCH2, NOTCH3, NPM1, NR0B1, NR4A3, NRAS, NRG1, NSD1, NSD2, NSD3, NT5C2, NTRK1, NTRK2, NTRK3, NUP214, NUTM1, OGG1, PACRG, PALB2, PAX5, PAXIP1, PBRM1, PDCD1LG2, PDGFB, PDGFRA, PDGFRB, PGBD3, PIK3C2B, PIK3CA, PIK3R1, PML, PMS1, PMS2, PNKP, POLB, POLD1, POLE, POLQ, POT1, PPARG, PPM1D, PRDM1, PRF1, PRKCI, PRKN, PRSS1, PTCH1, PTEN, PTK2B, PTPN14, QKI, RAD21, RAD50, RAD51D, RAD52, RAD54B, RAF1, RARA, RASA1, RB1, RBBP8, RBM10, REL, RELA, RET, RHBDF2, RHEB, RHOH, RHOT1, RNF43, ROS1, RPA1, RPTOR, RSPO2, RSPO3, RUNX1, RUNX1T1, SBDS, SDCCAG8, SDHA, SDHB, SDHC, SERPINA1, SETBP1, SETD2, SF3B1, SH2B3, SH2D2A, SLC25A13, SLC34A2, SLX4, SMAD4, SMARCA4, SMARCB1, SMARCE1, SMC3, SMC6, SMO, SOCS1, SOS1, SOX2, SPOP, SS18, STAG2, STAT3, STK11, SULT1A3, SUZ12, TCF7L2, TDG, TENT5C, TERT, TET1, TET2, TFE3, TLX3, TMPRSS2, TNFAIP3, TOPBP1, TP53, TP53BP1, TRAF3, TRAF7, TRIM37, TSC1, TSC2, U2AF1, UBE2T, UIMC1, UROD, USP28, USP8, VHL, WAS, WRN, WWTR1, XPC, XPO1, XRCC4, XRCC5, XRCC6, YAP1, YWHAE, ZNF217, ZNRF3, ZRSR2
Column: NIHMS977514-supplement-Sup_Table_23.xlsx-SNV_Indel_Phased-Canonical_Hugo_Symbol
Caption: MCF7, A549 and additional cell lines are provided as Supplementary Tables 5, 17 and **23**

Genes (381): ABCB11, ABL1, ABRAXAS1, AKT1, AKT2, AKT3, ALK, APC, AR, ARAF, ARHGAP35, ARHGEF12, ARID1A, ARID1B, ARID2, ASXL1, ATM, ATR, ATRX, AXIN2, AXL, B2M, BABAM1, BABAM2, BAP1, BARD1, BCL11B, BCL2, BCL2L12, BCL6, BCOR, BCORL1, BLM, BMPR1A, BRAF, BRCA1, BRCA2, BRCC3, BRD3, BRD4, BRIP1, BUB1B, CALR, CARD11, CASP8, CBFA2T3, CBFB, CBL, CCND1, CCND2, CDC73, CDH1, CDH4, CDK12, CDK8, CDKN1A, CDKN2A, CEBPA, CHEK1, CHEK2, CIC, CIITA, COL7A1, CREBBP, CRLF2, CRTC1, CRTC3, CSF3R, CTCF, CTNNA1, CTNNB1, CUX1, CYLD, DCLRE1C, DDB1, DDR2, DHX8, DICER1, DIS3, DIS3L2, DKC1, DMC1, DNMT3A, DOCK8, EGFR, EGLN1, ELANE, ELOC, EME1, ENG, EP300, EPCAM, ERBB2, ERBB3, ERBB4, ERCC1, ERCC2, ERCC3, ERCC4, ERCC5, ERCC6, ERG, ESR1, ETV1, ETV4, ETV5, ETV6, EWSR1, EXO1, EXT1, EXT2, EZH2, FAAP100, FAAP20, FAAP24, FAN1, FANCA, FANCB, FANCD2, FANCE, FANCF, FANCG, FANCI, FANCL, FANCM, FAS, FAT1, FGFR1, FGFR2, FGFR3, FGFR4, FIP1L1, FLCN, FLT1, FLT3, FLT4, FOXL2, FOXO1, FUS, GALNT12, GATA3, GATA6, GBA1, GEN1, GLI1, GLI2, GNA11, GNAS, GPC3, GREM1, H3-3A, HABP2, HELQ, HMBS, HNF1A, IDH1, IDH2, IGF1R, IGF2, IKZF1, IL7R, ITK, JAK1, JAK2, JAK3, KAT6A, KAT6B, KCNQ1, KDM5A, KDM5C, KDM6A, KDR, KEAP1, KIF1B, KIT, KLF4, KMT2A, KMT2D, KRAS, LIG4, LMO1, LMO2, MAF, MAP3K1, MAPK1, MAX, MBD4, MCM8, MDM2, MDM4, MECOM, MED12, MEF2B, MEN1, MET, MGA, MITF, MLH1, MLH3, MPL, MRE11, MSH2, MSH6, MTA1, MTAP, MTOR, MUS81, MUTYH, MYB, MYBL1, MYCN, MYD88, NBN, NCOA2, NEIL1, NEIL3, NF1, NF2, NFE2L2, NFKBIA, NFKBIE, NKX2-1, NKX3-1, NOTCH1, NOTCH2, NOTCH3, NPM1, NR0B1, NR4A3, NRAS, NRG1, NSD1, NSD2, NSD3, NT5C2, NTHL1, NTRK1, NTRK2, NTRK3, NUP214, NUTM1, OGG1, PALB2, PAX5, PAXIP1, PBRM1, PDCD1LG2, PDGFB, PDGFRA, PDGFRB, PIK3C2B, PIK3CA, PIK3R1, PIM1, PML, PMS1, PMS2, PNKP, POLB, POLD1, POLE, POLG, POLH, POLQ, POT1, PPARG, PPM1D, PRDM1, PRF1, PRKCI, PRKDC, PRKN, PRSS1, PTCH1, PTEN, PTK2B, PTPN11, PTPN14, QKI, RAD21, RAD50, RAD51D, RAD52, RAD54B, RAF1, RARA, RASA1, RB1, RBBP8, RBM10, RECQL4, REL, RELA, RET, RHBDF2, RHEB, RHOH, RHOT1, RICTOR, RIF1, RNF43, ROS1, RPA1, RPTOR, RSPO2, RSPO3, RUNX1, RUNX1T1, SBDS, SDCCAG8, SDHA, SDHAF2, SDHB, SDHC, SERPINA1, SETBP1, SETD2, SF3B1, SH2B3, SLC25A13, SLC34A2, SLX4, SMAD4, SMARCA4, SMARCB1, SMARCE1, SMC3, SMO, SOCS1, SOS1, SOX2, SPOP, SS18, STAG2, STAT3, STK11, SULT1A3, SUZ12, TCF3, TCF7L2, TDG, TENT5C, TERT, TET1, TET2, TFE3, TLX3, TMPRSS2, TNFAIP3, TOPBP1, TP53, TP53BP1, TRAF3, TRAF7, TRIM37, TSC1, TSC2, TSHR, TSPAN31, U2AF1, UBE2T, UIMC1, UROD, USP28, USP8, VHL, WAS, WRN, WT1, WWTR1, XPC, XPO1, XRCC1, XRCC4, XRCC5, XRCC6, YAP1, YWHAE, ZNF217, ZNRF3, ZRSR2
Column: NIHMS977514-supplement-Sup_Table_23.xlsx-SNV_Indel_Phased-BestEffect_Hugo_Symbol
Caption: MCF7, A549 and additional cell lines are provided as Supplementary Tables 5, 17 and **23**

Genes (100): A2M, ABCC3, ABCG2, ADO, ADRB2, AGR2, AKR1B10, AKR1C1, AKR1C2, AKR1C3, ALDH1A1, ALDH1A3, ALDH3A1, AMIGO2, ANXA3, APOD, AQP3, ASS1, BLVRB, C2CD2, C5, CA12, CASP2, CD44, CD74, CEACAM6, CHAC1, CLU, COL4A1, CP, CRIP1, CXCL5, CXCR4, DKK1, DNAJC12, E2F2, EPHA3, EPHX1, ERBB3, FIS1, FXYD3, GAPDH, GJA1, GPX2, HACD3, HLA-DRA, HMG20B, HMOX1, HPGD, HS2ST1, ID2, IFI16, IFITM1, IGFBP2, IGFBP5, IL13RA2, KIF5C, KRT7, KRT8, KYNU, LAMA4, LEF1, LTF, LXN, MGP, NID1, NRN1, OXA1L, PCNA, PLAT, PON3, PRDX2, PTGS2, RAP1GAP, S100A2, S100A8, S100P, SELENOP, SFRP1, SIK1, SLC27A2, SLPI, SNAP25, SPARC, SPINT2, SRC, STAP2, STUB1, TACSTD2, TCIM, TIAM1, TIMM17B, TIMP3, TM4SF1, TMEM158, TNC, TRIB2, TSPAN4, UCHL1, XPO7
Column: NIHMS977514-supplement-Sup_Table_20.xlsx-SD_bing_100-Gene_Symbol
Caption: lung cancer cell line A549 (ref. 23) (Extended Data Fig. 2c–d and Supplementary Tables 16–**20**)

Genes (420): ABCB11, ABL1, ABRAXAS1, ACVR1, AKT1, AKT2, AKT3, ALK, APC, ARHGAP35, ARHGEF12, ARID1A, ARID1B, ARID2, ASXL1, ATM, ATR, AURKA, AURKB, AXIN2, AXL, B2M, BABAM2, BAP1, BARD1, BCL11B, BCL2, BCL2L1, BCL2L12, BCL6, BIRC3, BLM, BMPR1A, BRAF, BRCA1, BRCA2, BRD3, BRD4, BRIP1, BUB1B, CALR, CARD11, CASP8, CBFA2T3, CBFB, CBL, CBLB, CCND1, CCND2, CCND3, CCNE1, CD274, CD79B, CDC73, CDH1, CDH4, CDK12, CDK4, CDK6, CDK8, CDKN1A, CDKN1B, CDKN1C, CDKN2A, CDKN2C, CEBPA, CHEK1, CHEK2, CIC, CIITA, COL7A1, CREBBP, CRKL, CRTC1, CRTC3, CSF3R, CTCF, CTLA4, CTNNA1, CTNNB1, CUX1, CXCR4, CYLD, DAXX, DCLRE1C, DDB1, DDB2, DDR2, DICER1, DIS3, DIS3L2, DMC1, DNMT3A, DOCK8, EGFR, EGLN1, ELANE, ELOC, ENG, EP300, EPCAM, ERBB2, ERBB3, ERBB4, ERCC1, ERCC2, ERCC3, ERCC4, ERCC5, ERCC6, ERG, ESR1, ETV1, ETV4, ETV5, ETV6, EWSR1, EXO1, EXT1, EXT2, EZH2, FAAP100, FAAP20, FAAP24, FAH, FAN1, FANCA, FANCC, FANCD2, FANCE, FANCF, FANCG, FANCI, FANCL, FANCM, FAS, FAT1, FBXW7, FGFR1, FGFR2, FGFR3, FGFR4, FH, FIP1L1, FLCN, FLT1, FLT3, FLT4, FOXA1, FOXL2, FOXO1, FUS, GALNT12, GATA2, GATA3, GATA4, GATA6, GBA1, GLI1, GLI2, GNA11, GNAQ, GNAS, GREM1, H3-3A, H3-3B, H3C2, H3C3, HABP2, HELQ, HFE, HMBS, HNF1A, HOXB13, HRAS, ID3, ID4, IDH1, IDH2, IGF1R, IKZF1, IL7R, ITK, JAK1, JAK2, JAK3, JAZF1, KAT6A, KAT6B, KCNQ1, KDM5A, KDR, KEAP1, KIF1B, KIT, KLF2, KLF4, KLLN, KMT2A, KMT2D, KRAS, LIG4, LMO1, LMO2, MAF, MAFB, MAP2K1, MAP2K2, MAP2K4, MAP3K1, MAPK1, MAX, MBD4, MCL1, MCM8, MDM2, MDM4, MECOM, MEN1, MET, MGA, MITF, MLH1, MLH3, MPL, MRE11, MSH2, MSH6, MTA1, MTAP, MTOR, MUS81, MUTYH, MYB, MYBL1, MYC, MYCL, MYCN, MYD88, NAB2, NBN, NCOA2, NECTIN4, NEIL1, NEIL2, NEIL3, NF1, NF2, NFE2L2, NFKBIA, NFKBIE, NFKBIZ, NKX2-1, NKX3-1, NOTCH1, NOTCH2, NOTCH3, NPM1, NR4A3, NRAS, NRG1, NSD1, NSD2, NSD3, NT5C2, NTHL1, NTRK1, NTRK2, NTRK3, NUP214, NUTM1, OGG1, PALB2, PAX5, PAXIP1, PBRM1, PDCD1LG2, PDGFB, PDGFRB, PHF1, PHOX2B, PIK3C2B, PIK3CA, PIK3R1, PIM1, PML, PMS1, PMS2, PNKP, POLB, POLD1, POLE, POLH, POLQ, POT1, PPARG, PPM1D, PPP2R1A, PRDM1, PRF1, PRKAR1A, PRKCI, PRKDC, PRKN, PRSS1, PTCH1, PTEN, PTK2B, PTPN11, PTPN14, QKI, RAC1, RAD21, RAD50, RAD51, RAD51C, RAD51D, RAD52, RAD54B, RAF1, RARA, RASA1, RB1, RBBP8, RECQL4, REL, RELA, RET, RHBDF2, RHEB, RHOA, RHOH, RHOT1, RICTOR, RIF1, RINT1, RIT1, RNF8, ROS1, RPA1, RPTOR, RUNX1, RUNX1T1, SBDS, SDHA, SDHAF2, SDHB, SDHC, SDHD, SERPINA1, SETBP1, SETD2, SF3B1, SH2B3, SLC25A13, SLC34A2, SLX4, SMAD2, SMAD4, SMARCA4, SMARCB1, SMARCE1, SMC3, SMO, SOS1, SPOP, SRP19, SS18, STAT3, STAT6, STK11, SUFU, SUZ12, TAL1, TAL2, TCF3, TCF7L2, TDG, TENT5C, TERT, TET1, TET2, TEX12, TLX3, TMEM127, TMPRSS2, TNFAIP3, TOPBP1, TP53, TP53BP1, TRAF3, TRAF7, TRIM37, TSC1, TSC2, TSHR, U2AF1, UBE2T, UIMC1, UROD, USP28, USP8, VEGFA, VHL, WRN, WT1, WWTR1, XPA, XPC, XPO1, XRCC1, XRCC2, XRCC3, XRCC4, XRCC5, XRCC6, YAP1, YWHAE, ZNF217, ZNRF3
Column: NIHMS977514-supplement-Sup_Table_9.xlsx-Gene_Level_Calls-Gene; NIHMS977514-supplement-Sup_Table_22.xlsx-Gene_Level_Calls-Gene
Caption: genetic manipulation (stable expression of a luciferase reporter; Methods, Extended Data Fig. 5e and **Supplementary Tables 9**)

Paper: PMC6522222 (part 1 of 2)
